Gene lists read by software from the paper's tables and supplementary files (Rummagene). Names were converted to human gene symbols, whatever the organism studied; row order is not kept.

Genes (11): ATP1B1, BMP7, CRYAB, DSG4, DUSP14, EPN3, GAPDH, ID1, ID2, LOX, TGM5
Column: ijms-19-01415.nxml--Target
Caption: and guanine cytosine composition. List of primers used in this study is given in **Table 4**  List of primers used in the present studyATP1B1revCRYABDSG4EPN3ID1BMP7ID2LOXTGM5DUSP14GAPDH

Paper: PMC5983782
